Paper: PMC8748627
Source: Rummagene, which extracts columns of genes from supplementary tables. Genes are given as human symbols even where the study used another organism, and not in the table's order.

Column: 41598_2021_Article_4321.nxml--Unnamed_0
Caption: highest number of significant CpG sites in each patient group are presented in Table **3**  Genes with the highest number of statistically significant probes (FDR < 0.01)Controls vs dialysis baselinePRDM16TRIM26HDAC4ZMIZ1LOC146880GFI1HIVEP3BAHCC1Controls vs dialysis 12 monthsMYL9LOC284837SKIPTPRCAPMRFAP1RPS11FANCFC17orf64Controls vs KTx baselineRPTORTBCDNCOR2RASA3KCNQ1ANKRD11BCL11BControls vs KTx 12 monthsMAD1L1DDR1BANPARID3AFOXK1ITPKB
Genes (27): PRDM16, PTPRCAP, MRFAP1, BANP, HIVEP3, BCL11B, RPTOR, ANKRD11, FOXK1, MAD1L1, TBCD, SKI, BAHCC1, ZMIZ1, CHCT1, GFI1, ITPKB, MYL9, RPS11, KCNQ1, FANCF, NCOR2, RASA3, DDR1, ARID3A, TRIM26, HDAC4

Column: 41598_2021_4321_MOESM1_ESM.docx-0-Abbreviation
Caption: names of the genes discussed in this article can be found in Supplementary Table **S1**  Supplementary Table S1
Genes (33): NCOR2, EID2, IGF1, PRDM16, GFI1, COL6A3, STAT3, HDAC4, DGKA, KCNQ1, SKI, ETS1, RARG, DDR1, ZNF224, HIVEP3, PRKAG2, MRFAP1, D2HGDH, NOSIP, ANKRD11, ARID3A, ZMIZ1, HSDL1, PNKD, FXYD2, RNASEH2C, BANP, RPTOR, BCL11B, MAD1L1, PTEN, RASA3
